Paper: PMC7265345 (part 7 of 9)
Source: Rummagene, which extracts columns of genes from supplementary tables. Genes are given as human symbols even where the study used another organism, and not in the table's order.

Column: 41598_2020_65638_MOESM4_ESM.xlsx-1_U251_modules-Cluster12
Caption: Supplementary Table S4
Genes (55): ABCA8, ANKLE1, ARGLU1, ARL6IP6, ARV1, BHLHE40, C1orf21, CAMK2D, CAP1, CASP7, CCDC169, CFAP58, CFLAR, CSTA, CUZD1, DCX, EPSTI1, FAM3C, GPM6A, H3C10, HRK, IL1RN, KCNK2, LDHC, MCPH1, MDC1, MICU3, MNAT1, MTX2, NAPSA, PCDHAC2, PCDHGB6, PFDN5, PIP5K1A, PLCG2, PLEKHF2, PPM1D, PROSER2, PSMG4, RAB10, RAB1A, RCN2, RFXAP, RSU1, SAV1, SAXO2, SGCD, SLC8A1, SPTSSA, ST20-MTHFS, TAP1, TMEM236, UQCRB, VSTM4, ZNF541

Column: 41598_2020_65638_MOESM4_ESM.xlsx-1_U251_modules-Cluster13
Caption: Supplementary Table S4
Genes (47): ACTR6, ADAM22, AKR1B15, ANKAR, ANKRD30B, ATAD5, ATG10, BMP6, CASP3, CNTLN, COX5A, CREM, CT45A8, FAF2, FBXO33, FREY1, FUT9, GGNBP2, KCNH8, KIAA1614, KLHDC7B, MBTPS2, MLIP, MYO9A, NADK2, NRIP2, OSBPL1A, PGRMC1, PHC1, RBAK, SDHD, SEC61G, SENP2, SERTM2, SLC11A2, SMDT1, SNAPC5, SPDYE12, SYPL1, TAF13, TMEM41A, UBR3, VSTM5, ZNF385D, ZNF394, ZNF776, ZNF808

Column: 41598_2020_65638_MOESM4_ESM.xlsx-1_U251_modules-Cluster15
Caption: Supplementary Table S4
Genes (37): AGL, CARD8, CYP2R1, DDX1, DLG2, DNAH2, DST, DSTYK, ESYT3, GPBP1, GSTA4, IRGQ, IRX5, KYAT3, MAPDA, MARCHF8, PRPSAP2, PSMD10, RAB28, RO60, RPA3, SAP30L, SETD3, SKP1, SNX9, SPDYA, ST3GAL6, SYNE2, SYP, TANC2, TOR1AIP2, TRABD2B, TRIM9, TRNT1, WDR5B, XPNPEP3, ZNF747

Column: 41598_2020_65638_MOESM4_ESM.xlsx-1_U251_modules-Cluster16
Caption: Supplementary Table S4
Genes (38): ABCC11, ADCY2, C1QTNF2, CACNA1C, CALB1, CAMTA2, CD63, CD70, CDC25B, CWC25, CXCL10, DAGLA, DMRTA2, DOP1B, FOXF1, LAMP1, LBP, LRRC63, LY6E, METTL25, MGLL, OSR2, P4HA3, PCCB, PIK3CD, PITPNM3, SEMA7A, SH2D1B, STEAP1B, STXBP2, TBCE, TCTN3, TES, THSD4, TRIB1, TRIM26, UGT1A7, UMODL1

Column: 41598_2020_65638_MOESM4_ESM.xlsx-1_U251_modules-Cluster17
Caption: Supplementary Table S4
Genes (25): C14orf93, CASP5, CSNK1G1, EIF5B, GK5, GREM2, GTPBP2, INTS4, IRAK1BP1, KMT2D, KPNA6, MTCL2, MYB, NPY2R, ODF2, PCDHB10, PRDM15, RAD54L2, RUNDC3B, SLC25A41, TMEM117, UBE4A, USP54, ZBTB10, ZNF337

Column: 41598_2020_65638_MOESM4_ESM.xlsx-2_U343_modules-Cluster3
Caption: Supplementary Table S4
Genes (1544): AAMDC, AAMP, ABAT, ABCA13, ABCA8, ABCB5, ABCD3, ABHD13, ABHD17B, ABL1, ABLIM1, ABRAXAS1, ABRAXAS2, ACACA, ACADL, ACADSB, ACKR2, ACLY, ACOT11, ACSL3, ACSL4, ACSS2, ACTA2, ACTN1, ACTR2, ADAM10, ADAM23, ADAMTSL2, ADAMTSL5, ADCY2, ADGRL2, ADIPOR2, ADO, ADORA2B, ADRA1B, ADRA1D, ADTRP, AEBP2, AFF3, AGL, AGO3, AHR, AHSA1, AIF1L, AK4, AK9, AKAP12, AKAP3, AKR1C2, ALDH1A1, ALG2, ALKBH1, AMDHD1, ANG, ANGPTL2, ANK2, ANKDD1A, ANKH, ANKLE1, ANKMY2, ANKRD1, ANKRD10, ANKRD30B, ANKRD46, ANKUB1, ANKZF1, ANO2, ANOS1, ANTXR1, ANXA2R, ANXA6, AOX1, APBB1, APC, APLN, ARCN1, AREL1, ARHGAP12, ARHGAP26, ARHGAP5, ARHGEF7, ARHGEF9, ARK2N, ARL1, ARLN, ARPC2, ARPC4-TTLL3, ARRB1, ARRDC4, ARSL, ASB8, ASPA, ASPNAT, ASS1, ASXL2, ATAD1, ATF2, ATF7IP, ATG16L1, ATG9A, ATM, ATP13A2, ATP1A1, ATP1B2, ATP2A3, ATP5PB, ATP5PO, ATP6AP2, ATP6V0A4, ATP6V1B1, ATP6V1C1, ATPAF1, ATXN2, AZIN2, B3GAT2, B3GNT9, BACH1, BASP1, BBS1, BCAM, BCL2, BCL2L1, BCL7A, BCO1, BCORL1, BDNF, BEST3, BEST4, BHLHE41, BICC1, BICD2, BLOC1S2, BLOC1S4, BLOC1S6, BLVRA, BMP7, BMPR2, BNC2, BNIP2, BNIP3, BPHL, BRAP, BTBD1, BTBD7, BTRC, C11orf16, C11orf96, C14orf119, C15orf62, C1R, C20orf96, C4B, C5AR1, C5orf46, CA2, CA5B, CA8, CAAP1, CAB39, CAB39L, CABLES1, CACNA1D, CADM3, CALCRL, CAMK1, CAMK2D, CAMLG, CANX, CAPRIN2, CARMIL1, CARMIL2, CASK, CASKIN1, CASP7, CAVIN2, CAVIN4, CBL, CBR4, CCDC126, CCDC170, CCDC51, CCDC6, CCDC71L, CCDC73, CCDC85A, CCL26, CCND1, CCNG1, CCNK, CCNYL1, CCZ1, CD163, CD164, CD180, CD44, CD47, CD59, CD9, CDC14A, CDC14C, CDC16, CDH1, CDH13, CDH23, CDH3, CDK13, CDK17, CDON, CEBPZOS, CELF2, CEMIP, CEMIP2, CEP85L, CERS4, CERS5, CERS6, CERT1, CETN2, CFI, CGN, CHD9, CHIC1, CHKA, CHL1, CHM, CHMP2B, CHPF, CHRD, CHST15, CHST3, CHST7, CIPC, CLCN6, CLDN7, CLEC2B, CLEC4A, CMKLR2, CNGA3, CNNM2, CNOT11, CNPPD1, COL27A1, COL2A1, COL4A1, COL4A2, COL4A5, COL4A6, COL5A3, COLEC12, COMMD9, COMTD1, COPB1, CORO2A, COX18, COX19, CP, CPA6, CPE, CPEB3, CPED1, CPLANE1, CPNE9, CPT1A, CPT1C, CRACD, CREB5, CREBL2, CRMP1, CRPPA, CRTC3, CRYAB, CSAG1, CSGALNACT1, CSMD1, CSRP1, CTNNA1, CTNNB1, CTNNBIP1, CTNND2, CTR9, CTSH, CUL3, CXADR, CXCL12, CXCL8, CXXC4, CYB5B, CYB5R5, CYP26B1, CYP2U1, CYP46A1, CYP4B1, CYP4V2, CYP51A1, CYSTM1, CYTH3, DAAM2, DACT3, DAP, DBI, DBNDD1, DCAF6, DCUN1D3, DCX, DDAH2, DDB1, DDN, DDT, DDX1, DDX24, DDX47, DDX6, DENND10, DENND2A, DERL2, DESI2, DEUP1, DFFB, DHCR24, DHCR7, DHRS7B, DHX29, DIP2B, DIRAS1, DIS3, DMD, DMKN, DNAJB1, DNAJB2, DNAJC17, DNAJC27, DNAJC8, DNAL1, DNHD1, DOCK7, DPH3, DPH5, DPP8, DPY19L3, DPYSL2, DRC1, DRC9, DSE, DTX4, DUSP1, DUSP22, DUSP4, DUSP6, DVL2, DYNC2LI1, DYRK4, DZIP1, ECHDC1, ECHDC2, ECHS1, ECI2, ECT2L, EEA1, EEF1AKMT3, EEF2K, EFR3B, EGFR, EGLN3, EGR1, EID1, EIF2AK1, EIF2AK2, ELK3, ELK4, ELMOD2, ELOVL2, ELP3, ENAH, ENO2, ENPP2, ENTPD8, ENTREP1, EPAS1, EPB41, EPB41L1, EPB41L3, EPB41L5, EPC1, EPHA1, EPHB2, EPM2AIP1, EPN2, ERBB3, ERBIN, ERC1, ERCC6, ERCC8, EREG, ERG28, ERRFI1, ESCO1, ESYT1, ESYT3, ETNK1, EVI5, EXTL2, EZR, F2RL1, FABP7, FADD, FAHD1, FAIM2, FAM168A, FAM169A, FAM181B, FAM217B, FAM220A, FAM228B, FAM3C, FAM89A, FAM8A1, FASN, FASTKD2, FASTKD5, FAT1, FAT3, FBLN5, FBXL7, FBXO22, FBXO27, FBXO33, FBXO36, FBXO9, FBXW2, FBXW8, FCHSD2, FDFT1, FDPS, FDX1, FDX2, FEM1B, FER, FEZF1, FGD4, FGF12, FGF2, FGFBP2, FGFR1OP2, FGFR2, FHL1, FIBCD1, FICD, FKBP14, FKBP15, FKBP1B, FKTN, FLOT2, FLRT2, FMNL2, FMO1, FN1, FN3K, FNIP1, FNIP2, FOXK1, FOXN2, FOXN3, FOXO1, FOXS1, FREY1, FRMD3, FRMD5, FRMPD4, FRS2, FST, FUCA2, FXYD5, FYTTD1, FZD3, G3BP2, GABBR2, GABRG3, GAL3ST4, GALNT10, GAS7, GATC, GCAT, GCNT1, GCOM1, GDF11, GDF5, GEMIN7, GFAP, GFOD1, GFPT1, GGACT, GGT5, GID4, GIGYF2, GJA1, GLB1L, GLCCI1, GMFB, GMPR, GNA12, GNAI3, GNAO1, GNAS, GNG2, GNG5, GOLGA3, GOLGA4, GOLM2, GORAB, GORASP1, GPC6, GPKOW, GPNMB, GPR162, GPR55, GPRASP2, GRAMD2B, GRB10, GRHL1, GRID1, GRID2, GRIK1, GRK4, GRM1, GSG1L, GSN, GSTA4, GSTM1, GTF2H1, H1-3, H2BC21, H3C10, HAPLN3, HAS3, HDHD2, HEATR5A, HEBP2, HERPUD2, HES6, HESX1, HEXB, HHIPL1, HIGD1A, HMGCR, HMGCS1, HMGN4, HNRNPLL, HOOK3, HOXA5, HOXD10, HPS3, HPS5, HR, HRAS, HRK, HS6ST1, HS6ST2, HSBP1, HSCB, HSD17B11, HSD17B12, HSD17B2, HSD17B7, HSPA12A, HSPA4, HSPA4L, HTR1D, HYAL3, ICOSLG, ID4, IDH2, IDI1, IFIT5, IFNAR1, IFT46, IGF2BP3, IGFBP2, IGFL4, IGSF11, IK, IL17RD, IL7R, IMMP2L, INF2, INPP4B, INSIG2, IQGAP1, IQGAP2, IRS2, ISCA2, IST1, ITCH, ITGA6, ITM2C, ITPR2, ITPRIPL2, JAM3, JAZF1, JDP2, JMJD1C, JUN, KANSL1L, KATNAL2, KAZN, KCNE1, KCNH5, KCNH7, KCNJ4, KCNJ5, KCNJ6, KCNMB4, KCNN4, KCTD20, KCTD5, KCTD7, KDELR3, KDM5A, KDSR, KHDC1, KHDRBS3, KIAA1549L, KIAA1671, KIF1B, KIF3A, KIF6, KLHDC7A, KLHL13, KLHL20, KLHL22, KLHL5, KLHL7, KPNA1, KPNA5, KREMEN1, KRT18, KRT9, LAG3, LAMA1, LAMB1, LAMC2, LANCL1, LARP4, LATS2, LCE1B, LDB3, LDHAL6A, LDLRAP1, LEPROTL1, LETM2, LGALS1, LGALS2, LGALSL, LHFPL6, LIFR, LIN7C, LIPH, LITAF, LIX1L, LONRF2, LPIN1, LRATD2, LRFN4, LRIF1, LRRC15, LRRC20, LRRC38, LRRC8D, LRRC8E, LSS, LTBP2, LTN1, LUZP1, LYPD3, LYRM1, LZTFL1, M6PR, MACF1, MAD1L1, MAF, MAFA, MAGED4, MAGI1, MAGT1, MAML3, MAN1C1, MAOB, MAP2, MAP2K3, MAP3K13, MAP3K7, MAP3K7CL, MAP4, MAP4K4, MAPK10, MAPK7, MARCHF1, MARCHF3, MATCAP2, MATN2, MATN3, MCL1, MCOLN1, MDM2, MED12L, MED31, MEGF10, MEGF11, MEGF9, MEIS3, MESP1, METTL6, METTL8, MEX3C, MFAP5, MFGE8, MGARP, MGAT4A, MIB1, MINDY2, MKLN1, MLC1, MLF1, MLIP, MMAB, MMS19, MN1, MOB1B, MORC2, MOSMO, MPHOSPH8, MPLKIP, MPZL1, MRC2, MRPL44, MRPL51, MRPS22, MRRF, MRS2, MSANTD4, MSLN, MSMO1, MSRB3, MSX1, MT-ATP6, MT-ATP8, MT-ND3, MT-ND5, MT-ND6, MT1E, MT3, MTCH2, MTIF3, MTTP, MVB12B, MVD, MVK, MYL6, MYO1C, MYO5B, MYO9A, MYZAP, N4BP2L2, NAALADL2, NAB2, NACA, NACA2, NAP1L2, NAP1L3, NBL1, NBPF11, NBPF19, NCBP2, NCOA4, NCR3LG1, NCS1, NDFIP1, NDUFAB1, NDUFB1, NDUFB4, NDUFB8, NEBL, NECTIN1, NEDD4L, NEFL, NEK11, NELL2, NES, NFASC, NKAIN3, NKX1-2, NKX6-2, NLGN1, NLGN4X, NLRP11, NMNAT1, NOG, NOMO2, NOVA2, NPAS2, NPC1, NPC2, NPIPA8, NPL, NPTX2, NPY2R, NR2C1, NR2E1, NR2F6, NR3C2, NR4A1, NRAS, NRBP2, NRG2, NSDHL, NSG1, NSMCE2, NT5E, NTM, NTNG1, NUDT7, NWD1, OAT, OBSL1, ODR4, OFD1, OLFML1, OPA3, OSMR, OSTC, P2RX7, P4HA1, PADI3, PAFAH1B2, PAFAH2, PAG1, PAIP2B, PAK3, PALD1, PALLD, PALM, PALS1, PANK3, PAPPA, PAPSS1, PARL, PARN, PARP11, PARVA, PARVB, PASD1, PCBD1, PCDH9, PCDHA10, PCDHA3, PCDHB10, PCDHB14, PCDHB15, PCDHB16, PCDHB3, PCDHB4, PCDHB5, PCDHB6, PCDHB8, PCNX1, PCSK5, PCSK9, PCYOX1, PDE1A, PDE5A, PDE6A, PDE6D, PDE9A, PDGFD, PDGFRL, PDK3, PDLIM2, PDP2, PDRG1, PDXK, PDZD2, PDZK1IP1, PDZRN3, PEBP1, PECR, PELI1, PERP, PEX5, PFDN5, PFKFB4, PGM3, PGM5, PGRMC1, PHAX, PHF14, PHF20, PHF3, PHKG1, PHLDA1, PHTF1, PIANP, PIAS2, PIK3C2A, PIK3R1, PIKFYVE, PIPOX, PITPNA, PJA2, PKD2, PKP1, PLA2G3, PLAC8, PLAC9, PLAGL1, PLAU, PLCB1, PLCD3, PLCD4, PLCE1, PLCH1, PLEKHA8, PLEKHB1, PLLP, PLP1, PLPBP, PLPP5, PLSCR4, PLXNA2, PLXNA4, PMEPA1, PMFBP1, PMP22, PMS2, PMVK, PNMA2, PNMA8A, PNPLA3, POFUT4, POLR2B, POLR2M, POP1, POU3F2, POU3F4, POU4F1, PPARGC1A, PPFIBP1, PPFIBP2, PPM1A, PPM1K, PPME1, PPP1R12A, PPP1R18, PPP1R3B, PPP1R3C, PPP1R42, PPP1R7, PPP2CB, PPP2R5A, PPP3CC, PRCP, PRDM6, PREPL, PREX2, PRKAR2A, PRKCD, PRKG1, PRLR, PRMT2IP, PRMT6, PRMT9, PRNP, PROX1, PRP4K, PRPSAP2, PRR4, PRRC1, PRRT1, PRRX1, PRXL2C, PSAP, PSMD1, PSMD10, PSMD8, PSME4, PTCH2, PTGER4, PTK2, PTPRE, PTPRJ, PUDP, PURA, PURG, PWP1, PWWP2A, PXDC1, PXYLP1, QKI, QNG1, QRSL1, R3HCC1L, RAB11A, RAB14, RAB21, RAB24, RAB2A, RAB2B, RAB30, RAB3C, RAB40A, RAB40B, RAB6B, RAB6D, RAB9A, RABEP1, RAD51B, RAD52, RAD54L2, RAI14, RAI2, RAMACL, RANBP6, RAP1GAP2, RAP2A, RAPGEF2, RAPGEF3, RARS2, RASL10B, RASSF2, RBAK, RBM19, RBMS1, RBMS2, RBP3, RBPMS, RDH10, RDH11, RDH13, RERG, RETREG2, REV3L, RFTN1, RGMA, RGPD2, RGS10, RGS5, RHOJ, RHPN2, RIC1, RIC3, RILPL1, RIMKLA, RIPK2, RIPOR1, RLIM, RMDN2, RMND5B, RNF11, RNF113A, RNF139, RNF148, RNF185, RNF25, RNF7, RNFT2, RNMT, RO60, ROR2, RPAP2, RPE65, RPH3AL, RPL27A, RPL36, RPL37A, RPL39L, RPRD1A, RPS6KA2, RPUSD2, RRAGB, RRAGC, RRAGD, RSF1, RTL8A, RTN1, RTN4, RTN4R, RTN4RL1, RWDD2A, S100A10, S100B, SALL2, SAMD11, SAMD8, SAR1B, SARNP, SATB2, SBNO1, SC5D, SCAF11, SCAF8, SCARB1, SCD, SCD5, SCFD1, SCFD2, SCRN1, SDAD1, SDC1, SDHB, SEC23A, SEC23IP, SEC61G, SEC62, SEMA3D, SEMA5B, SEMA6A, SEMA7A, SENP7, SEPTIN3, SEPTIN5, SERGEF, SERPINA3, SERPINA9, SERPINB5, SERPINB6, SERPINB8, SERPINC1, SETBP1, SETX, SEZ6, SFRP1, SFT2D2, SFXN1, SGCD, SH2D1B, SH3D19, SH3GLB1, SH3PXD2B, SH3RF1, SH3TC2, SHC4, SHISA9, SHMT1, SHROOM2, SIAE, SIGLEC14, SIKE1, SIM2, SIRAL1, SLAIN2, SLAMF7, SLC11A2, SLC12A2, SLC12A4, SLC15A2, SLC17A5, SLC18B1, SLC1A2, SLC1A3, SLC20A2, SLC25A1, SLC25A12, SLC25A16, SLC25A23, SLC25A30, SLC25A41, SLC25A44, SLC25A46, SLC26A2, SLC26A7, SLC27A6, SLC2A14, SLC2A3, SLC2A4, SLC30A1, SLC30A3, SLC31A1, SLC31A2, SLC35A5, SLC35B3, SLC35E3, SLC35F5, SLC38A3, SLC38A4, SLC39A1, SLC39A14, SLC39A7, SLC3A1, SLC44A2, SLC47A1, SLC4A11, SLC4A3, SLC5A11, SLC5A3, SLC6A16, SLC71A1, SLC9A7, SLC9B2, SLCO3A1, SLMAP, SMARCA1, SMG6, SMIM3, SMIM8, SMN1, SMN2, SMTNL2, SNCAIP, SNRK, SNRNP27, SNRNP35, SNRPB2, SNTB1, SNX13, SNX14, SNX2, SNX27, SNX3, SNX4, SNX8, SNX9, SOCS3, SOCS5, SORBS1, SORBS2, SORBS3, SOX18, SOX30, SOX5, SOX6, SP100, SP140, SP140L, SPAG16, SPANXB1, SPARCL1, SPART, SPATA45, SPATA6, SPIN2A, SPMIP4, SPNS2, SPPL3, SPRED2, SPRED3, SPRING1, SPRY1, SPRY2, SPRY4, SPTBN1, SPTBN2, SQLE, SREBF2, SRGAP1, SRGAP3, SRPRB, SS18L1, SSH1, SSPN, SSR1, SSR3, ST3GAL6, ST6GAL1, ST6GALNAC6, STBD1, STEAP4, STING1, STK10, STK17A, STK40, STRAP, STX7, STXBP1, SUB1, SULF2, SUMF1, SUN3, SUPT20H, SUSD2, SUSD5, SV2A, SWAP70, SYAP1, SYNE1, SYNE3, SYNJ2BP, SYNM, SYNPO2, SYT11, SYT16, SYTL3, TACR2, TAF1, TAF11, TAF2, TAMM41, TBC1D12, TBC1D14, TBC1D30, TBC1D8, TBL1XR1, TCAIM, TCEAL3, TCEAL7, TCEAL9, TCF7L1, TCTN3, TDP2, TDRKH, TENT2, TENT5C, TET1, TFCP2L1, TFG, TGFB1I1, TGFBR2, THBS3, THBS4, THEMIS2, THPO, THSD7A, THUMPD3, TIE1, TIGAR, TIMM17A, TIMP1, TIMP3, TLE1, TLE2, TLE3, TM7SF2, TM9SF3, TMBIM1, TMC7, TMCC1, TMED2, TMED7, TMED7-TICAM2, TMEFF1, TMEM106B, TMEM108, TMEM167A, TMEM198, TMEM248, TMEM256, TMEM260, TMEM263, TMEM33, TMEM41B, TMEM59L, TMEM60, TMEM74, TMPRSS3, TMSB15A, TMT1B, TMX2, TNNC1, TOMM40L, TOMM7, TOP1MT, TOP6BL, TOR1AIP2, TOX3, TPD52L2, TPP2, TPRN, TRABD2A, TRAK1, TRAM1, TRAPPC4, TRAPPC8, TRIB2, TRIM2, TRIM27, TRIM29, TRIM3, TRIM36, TRIM71, TRIP12, TRMT10C, TRMT61B, TRPC1, TRPM3, TRPM7, TRPV2, TRPV3, TSLIG3A, TSPAN13, TSPAN18, TSPAN33, TSPAN5, TSPAN6, TSPAN9, TSPOAP1, TSPYL2, TTC1, TTC39A, TTC8, TTPA, TTYH1, TUBA4A, TUBA4B, TUBB4A, TUG1, TULP4, TVP23C, TWSG1, TXLNB, TXNDC15, TXNDC9, TYW5, UBAP1, UBAP2L, UBE2B, UBE2D1, UBE2V1, UBE4A, UBQLN2, UBR1, UBXN7, UFM1, UFSP2, UMAD1, UPRT, URGCP, USP34, USP40, USP44, USP46, UTP14C, UTP3, VCAN, VDAC2, VIRMA, VIT, VPS13B, VPS35, VPS53, VPS54, VSNL1, VSTM4, VTA1, WDFY3, WDR37, WDR55, WDR83, WFDC8, WHAMM, WLS, WNT2, WNT5B, WTAP, WWTR1, XBP1, XKR4, XKR7, XPA, XRN1, YAF2, YBX3, YKT6, YLPM1, YTHDF2, YTHDF3, ZBTB10, ZBTB38, ZBTB43, ZC3H7A, ZCCHC14, ZCCHC17, ZCCHC7, ZCCHC9, ZDHHC2, ZDHHC22, ZDHHC4, ZDHHC7, ZEB1, ZFHX3, ZFP3, ZFP30, ZFYVE21, ZIC5, ZMPSTE24, ZNF106, ZNF112, ZNF12, ZNF132, ZNF14, ZNF148, ZNF181, ZNF182, ZNF211, ZNF221, ZNF283, ZNF292, ZNF302, ZNF316, ZNF329, ZNF347, ZNF354C, ZNF37A, ZNF41, ZNF417, ZNF420, ZNF443, ZNF468, ZNF486, ZNF507, ZNF510, ZNF518B, ZNF525, ZNF529, ZNF536, ZNF549, ZNF561, ZNF565, ZNF566, ZNF570, ZNF571, ZNF587, ZNF593, ZNF597, ZNF610, ZNF611, ZNF613, ZNF618, ZNF641, ZNF664, ZNF674, ZNF681, ZNF69, ZNF70, ZNF713, ZNF75A, ZNF761, ZNF772, ZNF776, ZNF778, ZNF805, ZNF814, ZNF836, ZNF875, ZNF880, ZSCAN5A, ZSWIM5, ZYG11B

Column: 41598_2020_65638_MOESM4_ESM.xlsx-2_U343_modules-Cluster4
Caption: Supplementary Table S4
Genes (463): AARS2, AASDHPPT, ABCB8, ACTB, ADAM15, ADAMTS10, ADAMTS6, ADAT1, ADGRG6, ADM2, AGAP3, AGK, AKR1B1, AKR7A3, ALG3, ALKBH5, AMBP, ANAPC11, ANGEL2, ANK3, ANKRD16, ANKRD39, AP2S1, AP4M1, AP5B1, APBA2, APBA3, API5, APLF, APOM, ARAF, ARF1, ARHGAP23, ARHGEF19, ARL16, ASIC4, ATP5MC2, ATRIP, ATXN7L2, AUTS2, AVEN, B3GALNT2, B4GALT2, BACC1, BCAT2, BCOR, BORCS8, BORCS8-MEF2B, BRD3, BUD31, C11orf68, C19orf25, C19orf44, C19orf53, C1orf53, C2orf81, CACNA1E, CAMK1G, CAMSAP1, CANT1, CARM1, CASC3, CBY1, CCDC61, CCDC80, CCDC85C, CCDC88C, CCDC97, CCND3, CCNI2, CCNJ, CCNO, CDC123, CDH2, CDH4, CDK15, CDK16, CDK19, CEP63, CFAP119, CFAP20DC, CFAP68, CFL1, CHID1, CHRDL1, CHRNA1, CIRBP, CLDN15, CLPP, CLPTM1L, CMTR2, CNN2, COL1A1, COL7A1, COPG2, COPS6, CRB2, CSNK1E, CWC25, CYB5A, CYP7B1, CYREN, CYTH1, CYTH2, CZIB, DCAF7, DEAF1, DHX34, DHX8, DKK2, DLX5, DMAC2, DMWD, DNAI7, DUS1L, DUSP28, DYNLL2, ECE2, ECPAS, EDN1, EFNB2, EFTUD2, EIF2D, EIF3I, ELMOD3, EPHA2, EPSTI1, ERAP2, ERI3, ETS1, FAAP100, FAM171A1, FAM171A2, FAM174B, FAM193B, FAM89B, FARP1, FAT4, FBF1, FBXO46, FDXACB1, FGF21, FHIP1B, FILIP1, FMNL1, FOXO3B, FPGS, FRMPD3, FRYL, FSAF1, FZD1, GALNT7, GAMT, GFRA1, GGA3, GIGYF1, GINM1, GLDC, GLS, GLYCTK, GNB1, GNB2, GPATCH8, GPR135, GPR153, GPS1, GPT2, GRB2, GRIP1, GRK5, H1-10, H3-3A, H3-3B, HDAC1, HES7, HIC2, HINT1, HRCT1, HTR7, IFI44, IFNE, IFT122, IGHMBP2, IKZF4, IL11, IL27RA, IMPA2, INHBC, INTS5, IRX3, IRX5, JARID2, JMJD4, KAT5, KCNIP3, KCTD17, KDM4D, KEAP1, KLC2, KLF4, KLHDC3, KMO, KMT5C, KRT80, L3MBTL4, LIG3, LIX1, LONRF3, LPAR4, LRRC14, LRRC46, LRRC4C, LRWD1, LSM12, LSM8, MAGEA1, MAP3K1, MAP3K14, MAPKBP1, MARK2, MB21D2, MBD1, MBIP, MBLAC1, MED24, METTL26, MFSD2A, MICALL2, MORC3, MOV10, MRPL23, MRPL33, MRPL45, MRPL54, MRPL55, MRPS18C, MRPS7, MSI1, MTG2, MTHFD2, MTLN, MYRF, NAA38, NBEAL2, NEFH, NEIL1, NELFE, NFRKB, NKX2-2, NKX3-1, NMI, NMT2, NOTUM, NPLOC4, NSUN5, NT5C, NT5M, NTN1, NUAK2, NUTM2D, ODF2L, OGFOD2, OGFOD3, OPN3, P4HB, PABPC1L, PAM16, PAN2, PATZ1, PDAP1, PEMT, PET100, PFDN6, PGS1, PIDD1, PIEZO1, PIGF, PIP4K2B, PITX1, PLAAT1, PLOD3, PNKP, POLR2J, POLRMT, POM121, POMGNT2, POU2F1, POU2F3, PPARD, PPP1CA, PPP1R16A, PRPF18, PRSS27, PSMA1, PSMA3, PSMB2, PSMB3, PSMB5, PSMB6, PSMB7, PSMB9, PSMC4, PSMD11, PSMD3, PSME2, PSME3, PTCD1, PTRHD1, PTTG1IP, PUF60, QRICH2, QTGAL, R3HDM1, RARB, RASA1, RASSF5, RBM33, RBM34, RBMS3, RCC1L, RER1, RHOG, RHPN1, RND1, ROBO1, RPL10A, RPL18, RPL19, RPL27, RPL28, RPL32, RPL34, RPL35, RPL37, RPL38, RPN2, RPP38, RPS11, RPS12, RPS14, RPS15, RPS20, RPS23, RTL3, RXRA, S100A1, SARS2, SDC3, SEC14L1, SEMA3A, SEMA3C, SH3GLB2, SHROOM4, SIPA1L3, SLC1A5, SLC26A6, SLC27A5, SLC35B1, SLCO2A1, SLCO5A1, SMAD1, SOCS7, SP2, SPAG4, SPAG8, SPECC1, SPRTN, SRP68, SSBP1, SSNA1, ST3GAL3, ST7L, STAT3, STAT5B, STK32C, STRN4, SVIL, SYDE1, SYNDIG1, SYNGR4, TAGLN2, TBC1D4, TBCA, TBCB, TBX2, TBX3, TELO2, TESK1, TFPT, TGFB3, TGOLN2, TIMM17B, TJAP1, TLK2, TMEM164, TMEM258, TMEM45A, TMTC2, TNFAIP2, TNFRSF25, TNIP2, TNPO2, TP53I13, TRAF3, TRAF7, TRDMT1, TRIM26, TRIO, TSHZ1, TSPAN4, TSTD1, TTLL5, TUBGCP2, TUBGCP6, TUFT1, TWIST1, TXNRD2, TYMP, UBA52, UBB, UCHL3, UGCG, UNKL, UXT, VARS2, VIPR1, VTI1B, WAC, WDR77, WIZ, XPNPEP1, YDJC, YES1, YME1L1, YTHDC1, ZC3H3, ZC3H7B, ZC3HC1, ZDHHC12, ZDHHC18, ZFAT, ZFP41, ZMIZ1, ZNF141, ZNF212, ZNF236, ZNF267, ZNF280D, ZNF282, ZNF345, ZNF414, ZNF415, ZNF57, ZNF655, ZNF692, ZNF749, ZNF76, ZNF783, ZNF784, ZNF804A, ZNF827, ZNF830, ZNRD2

Column: 41598_2020_65638_MOESM4_ESM.xlsx-2_U343_modules-Cluster5
Caption: Supplementary Table S4
Genes (467): ABCA10, ABCA7, ABI3BP, ACAD8, ACAP3, ACVR1C, ACVR2A, ACY3, ADA, ADAM12, ADAM22, ADAMTS9, ADAMTSL4, ADCK2, ADCYAP1R1, ADGRA2, ADGRB2, ADGRG2, ADIPOR1, AFP, AGA, AHRR, AKIP1, AKIRIN2, AKNA, AKT3, ALCAM, ALDH3A1, AMMECR1, AMPH, ANGPT1, ANKRD13B, ANKRD13C, ANTXR2, AP5S1, APOL1, APOL6, ARFGAP2, ARFRP1, ARG2, ARHGAP18, ARHGAP28, ARHGEF40, ARL2, ARMC10, ARPIN, ASIC1, ASL, ASNS, ASPSCR1, ATP2C1, ATP5F1C, ATP5MC1, ATP5PD, B2M, B3GALT6, B4GALNT1, B4GALT1, B4GALT3, BBS5, BIRC3, BLOC1S1, BLTP2, BPNT1, BRMS1, BRPF3, BTG1, BTN3A2, C14orf93, C16orf46, C2CD2L, C6orf141, CACNA2D1, CACNB1, CALCB, CAMK1D, CARNMT1, CASD1, CASP4, CASP5, CAV2, CBLB, CBLL1, CBX4, CCDC121, CCDC157, CD274, CD55, CD58, CDC40, CDC42BPB, CDC42EP3, CDK5RAP3, CFAP61, CFAP69, CGB8, CHST1, CISD3, CLBA1, CLCF1, CLIP1, CLMB, CMIP, COA3, COG4, COL6A3, COPS8, CPNE4, CREB3L1, CREM, CRISPLD2, CST7, CTNNA3, CTSB, CYB561D2, CYB5R4, CYP24A1, DCLK1, DCXR, DDX41, DENND1A, DENND4C, DET1, DGKD, DHX16, DLG4, DNAJC15, DNM3, DPF2, DPF3, DPH6, DRD2, DUOXA1, DUSP14, DUSP23, DYNLT1, DZANK1, ECM1, EDIL3, EEF1AKMT1, EGLN2, EHF, EIF1, ELL2, EMC6, ENTPD6, EPHA5, EPHX1, EPRS1, ERMN, ERN1, ERO1B, ESRP2, ETFB, EVI2A, EVI2B, EYA4, FAHD2A, FAM167A, FAT2, FECH, FIS1, FKRP, FLNA, FLT3LG, FRMD4A, FXR2, GALE, GALNT18, GAS2L1, GDAP1, GFPT2, GIMAP2, GLI1, GLI4, GLRB, GMFG, GNG10, GOLM1, GPAT3, GPAT4, GPN1, GPR35, GRIN2A, GTF3A, GTPBP10, GTPBP2, HACL2, HERC2, HEXD, HHIPL2, HIGD2A, HIKESHI, HIPK2, HLA-A, HLA-B, HLA-C, HLX, HMCN1, HNF4G, HNRNPA1L2, HTT, HYAL2, HYOU1, IAH1, IARS1, IARS2, IDH3B, IER3, IFI27L1, IGFBP4, IGFBP5, IGFBP6, IGSF3, IL13RA1, IL15, IL17RA, IL1B, IMPACT, INHBE, IRF1, IRF5, ITGA10, ITGA3, ITGAV, ITGB2, JMJD8, KAT2B, KCNG1, KCNMA1, KCTD4, KCTD9, KHNYN, KIAA1549, KIAA1755, KITLG, KRT8, KSR1, LACTB, LARS2, LCN12, LCN2, LIMCH1, LOXL2, LOXL3, LRRK2, MAGI2, MANBAL, MAPKAPK2, MAPRE2, MARCHF10, MAT2B, MAU2, MBOAT7, MCRIP1, MDH2, MECR, MEIS2, METTL5, MGAT5, MIA2, MIIP, MKS1, MLLT3, MME, MMP2, MOXD1, MPZL3, MRPS18A, MRPS33, MTCL1, MTX1, MXD1, MYH15, MYLK, NAPB, NCAM2, NDUFA3, NDUFA7, NDUFB2, NDUFS5, NENF, NKIRAS2, NMT1, NPHP1, NREP, NRG4, NRSN2, NT5C3B, NTN4, NUB1, OSBPL7, OXTR, P3H2, P3H4, PABIR3, PAN3, PAPLN, PAPPA2, PAX9, PCDHGC5, PCGF2, PCK2, PCTP, PDPK1, PDXDC1, PEAR1, PEF1, PERM1, PET117, PEX1, PEX13, PFN2, PGD, PIGS, PIK3CB, PIP4K2A, PISD, PLEKHG4, PLEKHG5, PLPP4, PMPCA, PMPCB, POF1B, POLDIP2, POLR3G, PORCN, PPP1R15B, PRDX1, PRKAB2, PRKACB, PRKAG2, PRKCA, PRPF40B, PRSS23, PSMA6, PSMB10, PTGES2, PTGR1, PTHLH, PTPA, PTPRK, PUS10, PXK, PYCR2, R3HDM4, RAB5C, RABL2B, RBM24, RBM4, RC3H2, RCAN1, REM2, REP15, RFX2, RGS16, RGS19, RGS9, RNF167, RNF214, RPF1, RSPH14, RTCA, RTL9, RUNX2, S1PR1, SECISBP2, SGCG, SGSM2, SH2D3A, SH3BP2, SH3BP4, SLC16A6, SLC25A22, SLC25A39, SLC26A9, SLC2A1, SLC33A2, SLC35E2B, SLC3A2, SLC4A2, SLC68A1, SLC7A11, SLC7A5, SMURF1, SNUPN, SNX18, SP9, SPAG7, SPAG9, SPATA32, SRI, SRSF12, SRXN1, SSC5D, STARD3, STK32A, STRBP, SUCLG2, SUDS3, SUPT4H1, SUSD4, SWSAP1, SYNJ2, SYTL1, TAB3, TACO1, TALDO1, TARS2, TATDN1, TBC1D5, TCF7, TCN1, THSD4, THY1, TLE4, TLL2, TLN2, TLR5, TMEM101, TMEM120B, TMEM143, TMEM14B, TMEM17, TMEM234, TMEM250, TMEM270, TMEM35B, TMEM50A, TMEM52B, TMEM80, TMLHE, TMPRSS5, TMSB10, TMSB4X, TMTC4, TMUB2, TNFRSF10A, TNFRSF9, TNS3, TRIM11, TRIM16, TRIM45, TRIM46, TRIM47, TSHR, TSLIG3C, TTC12, TTLL7, TXNRD1, UBE2M, UNC5B, UQCRC1, VPS25, VPS52, WARS2, WDR1, WDR73, WWP2, XPR1, ZBTB45, ZC3H12A, ZNF213, ZNF474, ZNF521, ZNF573, ZNF653

Column: 41598_2020_65638_MOESM4_ESM.xlsx-2_U343_modules-Cluster6
Caption: Supplementary Table S4
Genes (397): ABCC4, ABHD10, ACAD9, ACAT2, ADGRG5, ADPRS, ADRB1, AFAP1L1, ALK, ANKS6, AP1M2, ARFGEF3, ARHGEF28, ASAP2, ATG12, ATG5, ATP1B3, ATP2B1, B4GALT6, BAG1, BAHD1, BBS7, BMP2K, BOD1, BPNT2, BRCC3, C15orf61, C1D, C1GALT1, C22orf23, C2orf72, CADPS2, CALB1, CALM1, CAMK2N1, CARS2, CASR, CCDC148, CCZ1B, CDADC1, CDK2AP1, CEP162, CERS1, CFAP36, CFDP1, CHCHD1, CHST10, CIMIP2C, CISD1, CMTM6, COA7, COBL, COL26A1, COMMD10, COMMD2, COPS2, CORO1C, CPNE2, CRIM1, CRLF1, CTBP2, CYB5R2, CYCS, CYP4F3, DAAM1, DBNDD2, DDHD2, DDX19B, DDX3X, DEGS1, DFFA, DLAT, DNAAF11, DNAH9, DNAJC21, DNAJC6, DNER, DPM1, DRC10, DTNBP1, DUSP5, EBF4, EBP, EEF1A2, EFEMP1, EFL1, EID2, EIF2B3, EIF2S3B, EIF3C, EIF4EBP2, ELOVL5, ELOVL6, EMP1, ENC1, ENSA, ERO1A, ESF1, ETF1, ETV1, ETV4, ETV5, EXOC5, F2R, FADS1, FAM124A, FAM168B, FAM180A, FAM204A, FBLL1, FBN2, FBXL14, FBXO4, FEM1C, FERRY3, FGFR1, FIGNL1, FNDC3A, FOXC1, FOXD1, FOXF2, FRAS1, FREM2, FXYD6, FZD5, GBX2, GKAP1, GMDS, GNAQ, GNE, GNL2, GOLT1B, GON7, GPANK1, GPM6B, GTPBP4, H2AJ, H2BC3, HECW1, HMGA2, HMGN3, HOXA13, HS2ST1, HYCC1, ICAM1, IFT80, IL1RAP, IL33, IMP3, INPP5A, ISOC1, ITGB1, ITGB1BP1, KCND3, KDELR2, KIF1C, KIF5B, KIF5C, KIRREL2, KLHDC8A, KRAS, KRT4, LDLRAD3, LIMS1, LLPH, LOX, LRP8, LRRC42, LRRC75A, MAFF, MAMLD1, MAP6D1, MARCHF5, METTL21A, MFF, MIMS1, MIOS, MITD1, MNAT1, MNMIP1, MORC4, MPC2, MPHOSPH10, MPHOSPH6, MRAP2, MREG, MRPL32, MRPL47, MRPL49, MRPL50, MTCH1, MTDH, MTFR1, MYADM, MYNN, MYO10, NAB1, NANS, NBPF10, NCAM1, NDUFA9, NECTIN3, NGEF, NGFR, NHLRC3, NOL7, NOL8, NT5DC3, NUDCD3, NUDT3, OGFOD1, OPA1, OSBPL3, OSGIN2, OTULIN, OXSR1, PAQR3, PARG, PAX7, PCDHGB4, PCGF5, PCNP, PCNX4, PCYT1B, PDE12, PDGFRA, PDLIM3, PDZD4, PDZD8, PEX3, PHACTR2, PID1, PITPNM3, PKN2, PLD6, PLEKHH2, PLPP3, PLS1, POLH, POLR2K, PPFIA1, PPP1R14C, PPP1R9A, PPP2R2D, PPP4R3A, PREP, PRKAA2, PRXL2B, PSMC6, PTCH1, PTPN11, PTPN9, PURB, PYGO1, RAB3B, RALA, RALGPS2, RANBP9, RAP2C, RASGRF2, RASSF3, RBP4, RCHY1, REEP1, REEP3, RFK, RGS17, RGS5, RIMKLB, RIOK2, RMND1, RNF2, RNF20, ROR1, RP2, RP9, RPAP3, RPE, RPEL1, RPL26, RRAS2, RRP36, RTN4IP1, RYK, SAMD5, SAR1A, SBDS, SBSN, SCN8A, SCNN1B, SEC11A, SEC22A, SEC22C, SELENOI, SEMA3E, SENP2, SEPTIN7, SGCB, SGK3, SGPP1, SH2D5, SH3KBP1, SHISAL1, SHTN1, SIM1, SLAIN1, SLC20A1, SLC25A32, SLC35A3, SLC9A6, SLC9B1, SLK, SMAD2, SMIM12, SMNDC1, SNTB2, SNX25, SOAT1, SPINK1, SPRED1, SPTSSA, SRBD1, STARD7, STMN4, STRADB, SUCLA2, SUN1, SYNE2, SYNJ1, TAGLN, TASP1, TBC1D15, TEAD1, TENM1, TEX2, TFAP2C, TGFBI, THAP5, THEM6, THSD1, TIGD1, TIGD7, TIMM9, TLCD1, TLK1, TMED5, TMED8, TMEM100, TMEM145, TMEM170B, TMEM181, TMEM186, TMEM41A, TMEM54, TMPPE, TMT1A, TOR1AIP1, TPO, TRERF1, TRIOBP, TRMT5, TRMT9B, TSPAN12, TTC7B, TTC9, TTC9B, TULP3, TWF1, TXNDC17, TYW1, TYW3, UBASH3B, UBP1, UCP2, UQCC5, USF2, UTP14A, VAT1L, VGLL3, WNK1, YAE1, YAP1, ZBTB1, ZBTB8A, ZC2HC1A, ZDHHC15, ZDHHC21, ZFP28, ZFYVE19, ZNF136, ZNF229, ZNF232, ZNF527, ZNF584, ZNF701, ZRANB1, ZSCAN5B

Column: 41598_2020_65638_MOESM4_ESM.xlsx-2_U343_modules-Cluster7
Caption: Supplementary Table S4
Genes (409): ABCB7, ABHD11, ABHD14A, ABHD3, ABHD6, ACADM, ACBD5, ACSBG1, ACVR1B, ADAMTSL3, ADISSP, ADM, AGBL2, AGTPBP1, AK6, AKNAD1, ALAS1, ALDH3A2, ALX4, AMFR, ANGPTL6, ANKRD22, ANKRD28, ANKRD29, ANXA7, AP1AR, AP1S3, AP3M2, AP4S1, APCDD1, APOO, ARAP2, ARSG, ARSK, ASPH, ATE1, ATP5MC3, B3GALT5, BEX1, BLTP3A, BOLA3, C17orf75, C5orf22, C7orf57, C9orf72, CAMSAP2, CAPZA2, CCDC40, CCDC89, CCNH, CD109, CDH18, CDIN1, CEP112, CFAP58, CGB3, CHCHD3, CHGB, CHPT1, CLDN1, CLGN, CLMN, CLTCL1, CMAS, CMTM4, COMMD8, COQ10A, COX15, COX5A, CPVL, CREG2, CRHBP, CTC1, CTSS, CUL4A, CUTC, DARS1, DCUN1D1, DCUN1D4, DELE1, DGAT2, DIAPH2, DIRAS3, DLG1, DLG3, DLST, DMTN, DMXL2, DNAJC10, DNPEP, DOCK11, DRC4, DTWD1, DTWD2, DUS4L, EDEM1, EEIG1, EEPD1, EFCAB7, EFHD2, EIF5A2, ELOVL7, ENTPD5, EPHA3, ERMP1, ESD, ETFA, F12, F2RL2, FABP4, FAM131C, FAM219B, FAM234B, FAXC, FHL2, FOXF1, FOXRED2, FRRS1, FTCDNL1, GAREM1, GBP5, GCLC, GET3, GFM1, GLRX2, GNA13, GNB5, GNG11, GNPDA2, GOT1, GPD1L, GPR160, GPRC5A, GSR, GTF2E2, GTF2F2, GUF1, H2AC25, HACD1, HBEGF, HCCS, HCFC1R1, HDIP1, HEBP1, HINT2, HOXA10, HOXC6, HSPA9, IDH3A, IFI16, IFRD1, IGFBP3, IL13RA2, IL20RB, IL31RA, INHBA, ISCA1, ITIH2, ITPA, ITPR3, KCNIP4, KIAA0040, KIAA1328, KIFC2, KLF11, KLHL2, KSR2, LAGE3, LAMP1, LARP4B, LDHC, LMLN, LMO4, LNX2, LONRF1, LPCAT2, LPCAT4, LRP12, LRPPRC, LRRC49, LYRM2, MACIR, MAN1A1, MAP1A, MAP3K2, MAP3K8, MAP4K5, MAST1, MBTPS2, MCOLN3, MCTP1, MDH1B, MEAF6, MED11, MEF2A, METTL15, MICOS10, MICU2, MIER1, MIF4GD, MIGA1, MIPEP, MISO1, MKKS, MMUT, MOCS2, MRPL15, MRPS18B, MRPS30, MSANTD3, MTMR2, MTMR4, MTRF1, MTX3, NAMPT, NAXE, NCOA7, NDUFA12, NDUFAF8, NDUFS1, NECAP1, NECTIN4, NEK1, NFIL3, NFU1, NIPA1, NIPAL1, NIPSNAP2, NNT, NSUN3, NSUN4, NT5C1B, NTAN1, NUBPL, NUDT2, OCRL, ODAD2, OGFRL1, OMG, OSBPL1A, OSBPL8, PAK1, PCNX2, PCSK1, PDCD1LG2, PDE3A, PDE8A, PDE8B, PDPK1, PELI3, PEX19, PHKA1, PHOSPHO2, PIERCE2, PIGBOS1, PIH1D2, PIM2, PIM3, PKN1, PLA2G4A, PLCL2, PPIP5K2, PPP1R15A, PPT1, PRDM16, PREX1, PRKCE, PSMB8, PSMD12, PTPDC1, PTX3, PVR, PXN, RAD17, RALB, RAP1A, RAP1GDS1, RAPH1, RBL2, RBM18, RCAN3, RGCC, RGL2, RGS4, RHOBTB3, RMC1, RND3, RNF135, RNF141, RNF157, RSAD1, S100A5, SAYSD1, SCN9A, SERPINB7, SERPINE2, SESN2, SFMBT2, SFXN4, SGCA, SGK1, SGTB, SH3BGRL2, SH3RF3, SHPRH, SLC16A7, SLC1A4, SLC25A11, SLC25A13, SLC25A26, SLC25A35, SLC27A4, SLC2A13, SLC35A1, SLC39A6, SLC49A4, SLC60A1, SLITRK3, SMAD9, SMPD2, SNX10, SORL1, SPIRE2, SPOCK1, SPP1, SPRYD4, SPRYD7, SRPX, SRRM3, ST3GAL4, STAM, STAT1, STEEP1, STIM1, STMP1, STS, STXBP5, SUPV3L1, SVEP1, SYBU, SYPL1, SYTL5, TAF6L, TAF9, TARBP1, TARS1, TATDN3, TBC1D2B, TBCE, TCEA1, THTPA, TIGD2, TIMM44, TMEM126B, TMEM144, TMEM147, TMEM14A, TMEM158, TMEM163, TMEM200B, TMEM223, TMEM255A, TMEM267, TMEM268, TMEM47, TMEM64, TMEM70, TMOD3, TNFRSF21, TOMM34, TRAF4, TRAK2, TRIM25, TRIM35, TRMT2B, TRUB1, TSLIG1, TTC5, TYRP1, UBE2A, UBE2D4, UCN2, UGT1A1, ULBP2, ULK3, UQCRFS1, UQCRH, UQCRHL, USP18, USP25, USP53, UVRAG, UVSSA, VAMP2, VAMP4, VEPH1, VGF, VPS26A, WASF3, WDR17, WDR19, XPOT, ZBED3, ZNF154, ZNF385D, ZNF404, ZNF706, ZNF793, ZNF839
